Paper: PMC6512986
Source: Rummagene, which extracts columns of genes from supplementary tables. Genes are given as human symbols even where the study used another organism, and not in the table's order.

Column: NIHMS1521848-supplement-Supplementary_Tables_1__4__5__6__7__8_and_9.xlsx-Supplementary_Table_8-Unnamed_3
Caption: expression by RT-qPCR, and HbF analysis by HPLC (Extended Data Fig. 1i, 3d, e, **Supplementary Table 1**)  Supplementary Table 1 | Genotyping of single colonies from BCL11A enhancer edited human CD34+ HSPCs.Supplementary Table 4 | Off-target sites identified by CIRCLE-seq.Supplementary Table 5 | Off-target sites identified by CRISPOR prediction.Supplementary Table 6 | Rapid Heme Panel (clinically approved 95-gene targeted deep sequencing panel) analysis of hematologic malignancy associated loci.Supplementary Table 7 | Predicted MMEJ patterns after sgRNA-1617 editing by CRISPR RGEN.Supplementary Table 8 | Published reports of genome editing in human CD34+ hematopoietic stem and progenitor cells.Supplementary Table 9 | Primers used in this study
Genes (7): BCL11A, CCR5, CYBB, HBB, IL2RG, PPP1R12C, PTPRC
